Paper: PMC5027191
Source: Rummagene, which extracts columns of genes from supplementary tables. Genes are given as human symbols even where the study used another organism, and not in the table's order.

Column: ijmsv13p0717.nxml--Gene
Caption: for their serum centration has been reported to associate with DR in previous reports 2**1**  rSNPs selection from 9 DR associated secretary factorsCRPHGFIL6PGFSERPINF1TNFVEGFAVEGFBVWF
Genes (9): VWF, CRP, VEGFA, VEGFB, SERPINF1, IL6, PGF, TNF, HGF
